Paper: PMC11717429
Source: Rummagene, which extracts columns of genes from supplementary tables. Genes are given as human symbols even where the study used another organism, and not in the table's order.

Column: NIHMS2038915-supplement-1.pdf-1-EGF; NIHMS2038915-supplement-1.pdf-1-EGF_1
Genes (7): AREG BTC EPGN EREG HBEGF NRG1 PVR
